Paper: PMC10709139
Gene lists read by software from the paper's tables and supplementary files (Rummagene). Names were converted to human gene symbols, whatever the organism studied; row order is not kept.

Column: 41388_2023_2840_MOESM1_ESM.docx-1-gene_name
Caption: To determine whether SET has a functional role in KMT**2**  supplementary data and material and methods
Genes (22): DDX10, EZR, HOXA10, HMGA1, MYC, SRSF2, MEN1, TCF3, SMARCB1, AFF3, BCL11A, PMS1, HSP90AB1, SET, YWHAE, CARS1, TAF15, CNBP, SRSF3, TERT, NPM1, ATIC

Column: 41388_2023_2840_MOESM1_ESM.docx-2-gene_name
Caption: To determine whether SET has a functional role in KMT**2**  supplementary data and material and methods
Genes (21): NOLC1, ODC1, PRMT1, WEE1, MRPL15, RUVBL2, IFRD2, NUCLEOLIN, PPAN, FABP5, NOP58, TRIP13, MYBBP1A, TRMT2A, TFAP4, MCM3, SNRPA1, BCAT1, DNAJA3, RUVBL1, BID
